Paper: PMC10925990
Source: Rummagene, which extracts columns of genes from supplementary tables. Genes are given as human symbols even where the study used another organism, and not in the table's order.

Column: mmc2.xlsx-SheetName-symbol
Genes (20): ARG1, ARG2, ASL, ASS1, CPS1, GLS, GLS2, GLUD1, GLUD2, GLUL, GOT1, GOT1L1, GOT2, GPT, GPT2, NAGS, NOS1, NOS2, NOS3, OTC

Column: mmc3.xlsx-SheetName-symbol
Genes (19): ARG1, ARG2, ASL, ASS1, CPS1, GLS, GLS2, GLUD1, GLUD2, GLUL, GOT1, GOT1L1, GOT2, GPT, GPT2, NAGS, NOS1, NOS2, NOS3
